Gene lists read by software from the paper's tables and supplementary files (Rummagene). Names were converted to human gene symbols, whatever the organism studied; row order is not kept.

Genes (6): GOLGA8M, LRRC9, SLC39A8, CLDN5, SMIM31, TTL
Column: 12885_2020_Article_6842.nxml--Gene
Caption: sets. As a result, a total of 189 genes were obtained. Three genes (PAH, UGT**2**)  Genetic association p-values of genes preferentially expressed in liverPAHUGT2B10UROC1TFC4ASLCO1B1C5GSTA2C4BHAO1NAT2GSTA1AQP9SAA2APOA2

Genes (15): NAT2, UROC1, HAO1, TF, SAA2, APOA2, PAH, C4B, UGT2B10, GSTA2, C5, GSTA1, SLCO1B1, AQP9, C4A
Column: 12885_2020_Article_6842.nxml--Gene_Symbol

Genes (184): CPB2, C4A, CYP7A1, ALDH8A1, SERPINA6, CYP2B6, PAH, F2, SLC25A18, SERPINC1, SERPINA4, TM4SF4, F11, ABCC2, AGXT, PON3, AGTR1, ADH6, APOC4, ADH4, GYS2, CYP3A43, SLC38A4, AKR1C4, F13B, F12, ANG, G6PC1, ITIH4, SERPINA1, DIO1, ADH1A, APOM, C8A, SERPINF2, AHSG, APOA2, AADAC, CYP2C9, C4BPB, HPR, COLEC10, HPD, ANGPTL3, SLC22A1, RBP4, RDH16, HGD, PON1, PLG, AZGP1, SLCO1B1, GSTA2, GNMT, TF, CYP2J2, ASGR2, TFR2, AGT, FGB, UGT2B4, PZP, A1BG, SLC27A5, NAT2, LBP, FGA, FMO3, ITIH3, APOC2, SERPINA10, EHHADH, AQP9, UGT2B10, GC, HMGCS2, CYP2C18, PROZ, TAT, SLC10A1, ADH1B, ITIH2, OIT3, ABAT, CXCL2, ARG1, APOH, AOX1, MASP2, KNG1, C4B, AGXT2, APOC3, AKR1D1, C4BPA, SDS, HPX, SULT2A1, C6, PROC, CYP3A7, SAA2, GLYAT, AMBP, FGL1, SAA4, SLC22A7, INHBC, CYP2A7, SERPIND1, UPB1, CYP2C8, CYP4F2, NR0B2, PIPOX, GATM, SPP2, CRP, HP, HABP2, CPS1, C3, PKLR, PCSK6, LECT2, FETUB, ADH1C, C5, HAO1, TMPRSS6, HAL, ALB, C9, BHMT, UROC1, C8G, ORM1, KLKB1, FABP1, SLC2A2, SAA1, NR1I3, CYP2A6, HNF4A, TDO2, LIPC, DPYS, KHK, ADRA1A, DMGDH, SLCO1B3, FMO5, HAO2, CPN1, APOA1, RIDA, GSTA1, CYP3A4, MAT1A, AFP, AFM, C8B, ORM2, FGG, NR1I2, ALDOB, APOC1, SLC13A5, APCS, BHMT2, BAAT, APOB, SERPINA5, ASGR1, VTN, HPN, HSD17B6, SERPINA3, HRG, CYP2E1, CYP2D6, ITIH1, NR1H4, LRG1
Column: 12885_2020_6842_MOESM1_ESM.docx-0-Symbol
Caption: based on the linkage disequilibrium (LD) pattern in the Eastern Asian Panel from the **1**  Additional file 1: Supplementary Figure 1. Manhattan plots of p-values of 5,375,073 SNPs obtained by a meta-analysis of two HBV-related HCC GWASs in Chinese populations. Supplementary Figure 2. The quantile-quantile plots of p-values of 5,375,073 SNPs obtained by a meta-analysis of two HBV-related HCC GWASs in Chinese populations. Supplementary Figure 3. Regulatory annotations at gene WHAMMP2. Supplementary Figure 4. Visualization of regulatory annotation at rs17343667 by RegulomeDB. Supplementary Table 1. Genetic association p-values of genes preferentially expressed in liver. Supplementary Table 2. Association p-values of genes frequently intergraded by HBV. Supplementary Table 3. Association p-values of genes with significant association in previous studies. Supplementary Table 4. Association p-values of COSMIC HCC risk genes

Genes (26): ESRRG, ITPR2, LRP1B, CPS1, FN1, SENP5, MAPK1, ADH1B, RAI1, SMAD5, MYOM1, RBFOX1, LRFN2, PLXNA4, IRAK2, NTRK2, ROCK1, PHACTR4, CYP2C8, ARHGEF12, CTDSPL2, TERT, ITPR1, CCNE1, THRAP3, MCM8
Column: 12885_2020_6842_MOESM1_ESM.docx-1-Gene_Symbol

Genes (8): GRIK1, C2, HLA-DQB1, HLA-DPB1, HLA-DPA1, GLB1, EFCAB11, GRIN2A
Column: 12885_2020_6842_MOESM1_ESM.docx-2-Gene_Symbol

Genes (20): AXIN1, RB1, KMT2C, NFE2L2, IL6ST, PIK3CA, KMT2D, ARID1A, CTNNB1, TERT, ATR, CDKN2A, PTEN, TP53, ARID2, PTPRB, TSC2, HNF1A, ATM, CREBBP
Column: 12885_2020_6842_MOESM1_ESM.docx-3-Gene_Symbol

Genes (1355): ORC2, RPA2, FBXW7, SKA2, IL10RB, TNFRSF21, CXCR4, KIF22, HYAL2, TNFRSF10B, HEXB, CXCR6, GP5, RAPGEF4, POLR2A, E2F2, MFN2, CARD11, IFNA7, AMHR2, ADAM17, XRCC1, GNG13, C1QB, IL9, CES2, MYBL2, PCNA, ARPC3, LIN54, HK2, PAK6, AAAS, ADCY9, KHK, CD86, TNKS, ITGA5, PAPSS1, SNW1, C6, LEP, RPA1, APPL1, HLA-DQB1, RCAN1, DCPS, AKAP10, HAND1, CKAP5, HDAC11, ACAN, BUB1B, SOD1, MAFF, HBE1, NCK2, CHST13, IL11, PSME4, CDC45, SLC25A1, PSMA6, CSPG4, E2F5, CD27, SEC62, F2, POLD2, UBA52, CDC7, IFNA14, FGF2, PSENEN, SNRPD2, LIN9, IFNLR1, XCL1, POLA2, IL10RA, IL1A, CREB1, RCAN2, CSF3R, CCL25, TNFRSF6B, PHKB, CDKN2A, RBBP4, CD36, PHKG1, MAPRE1, B3GNT3, POLE, GNB2, RACGAP1, TOPBP1, ELF1, PSMB2, IFNA2, PRKAR2B, SH2B1, BCL2, RET, CLASP1, SULT2A1, VWF, CLIP1, INHBB, PAICS, ICA1, LYN, IL22RA1, CAMK4, FCGR3A, E2F1, E2F3, FAS, KIF23, GRIN2A, DOCK10, LCT, TNF, GZMB, CES1, SPDL1, HLA-DOB, ACVR2A, DOCK8, COL1A1, HS3ST3A1, KCNG2, TEP1, ZFPM1, CDK4, HSPG2, RFC5, MAML2, PTK2, PPP3CA, IL21, IFNA4, ALDOA, PSME1, PSMD11, CABIN1, FCGR2B, LIN37, TERT, PFN2, CCL19, FH, PSMC1, PAK5, SH2B3, IL15RA, NUP93, FGFR2, CHEK1, PRKACG, GRIN2B, RAE1, NFKBIE, AZIN1, FGF23, SRP9, MAP2K4, MRC2, RPS27A, DOCK5, CDC42, BMP2, BPNT1, ACTA1, GALE, RELA, B3GAT1, PDGFB, RAPSN, KIF26A, IL17RB, PRIM2, ITGB5, CSF3, SHC1, TGFB2, PSMC4, STAT5A, ARNT, TSLP, PSME2, PIK3R2, CENPK, ITGAV, GYS2, EXOSC8, MAP3K1, KITLG, PF4, CTLA4, JAG1, TLE4, GPC5, PLEKHO2, CUL1, PGAM1, PKM, HLA-G, ORC1, CCNE2, ACTN1, RAF1, DNER, DBF4, PGF, CCL5, NOD2, MCM8, PAQR5, IMMP1L, NFE2, NFATC2, CHST14, PSMB11, CTSS, BRAF, CSNK1A1, PRLR, CHST1, ROBO3, JMJD1C, HSPB1, MCM3, GP1BB, DOCK6, TNFRSF12A, INHBE, CHST5, PSME3, NOTCH4, NFKBIB, TNFSF14, C8G, REL, IL1B, CPE, SULT4A1, PDGFRB, ETS1, TNFRSF1B, ARPC1B, PSMA2, CAT, PLG, LIF, IL25, CENPN, CHPF2, PRIM1, PDGFRA, FRS2, HIF1A, CCL26, RB1, TNFRSF10A, IFNA16, RNASE3, RBX1, NCOR1, UNC5B, ORC4, CENPU, IKBKB, FGF22, IRAK2, PAK1, PGR, NUP210, RASA1, TNFSF13B, TERF1, CSF2, CREBBP, IL6ST, NDST3, CDC25B, CALM1, FGF8, DYRK1A, IFNG, MAPK3, CXCL16, GNB1, CNTFR, MET, GATA2, IRS2, FGF20, CRK, PDGFC, STAT5B, KIT, RAD51B, GIP, DOK5, PPP2R5C, KIF5A, CTTN, XCR1, ENO2, IFNA21, SELP, NKX2-5, TGFBR1, IRF7, PRKAR1A, IRS1, CSF1R, MYH2, GOT2, RPIA, DLL4, FGF7, VIPR1, CCR9, CHST15, LIFR, VPS45, PHKG2, PRPS1L1, HLA-DPA1, IL6, HES1, PSMA7, IL21R, NUP85, CHSY3, PSMC6, IL20RB, TP73, CDK6, ACTR3, AKAP5, KIFAP3, RAC1, C4A, IFNA1, IL26, HLA-DPB1, G6PC2, PDIA3, RPS27, PIK3CD, DOK6, ARPC2, B3GNT4, E2F4, ACVR1B, PPP2R5A, NUP54, CDK1, IRF1, TNFRSF17, IL13, BORCS8-MEF2B, HMMR, PYGB, CASP3, HEY2, VIP, ITPR3, NOS3, ARNT2, IL18, HDAC2, UGP2, EHD2, CCL17, MYB, CHSY1, PAPSS2, CEBPA, GIT2, TNFRSF14, CDCA8, TNFSF18, PELI3, RAPGEF3, GNG2, NRAS, PIK3R1, BUB3, OXA1L, MYT1, GAD2, CCNB1, MAML3, CXCR1, DOCK9, SULT1A2, GALT, PPP2R5E, CCL22, TNFSF8, DAG1, DCN, MAD2L1, IL20RA, EXOSC3, TK1, ST3GAL2, ODC1, IFNL1, SLC2A3, GHR, IL18RAP, HDAC1, GATA3, SOS1, IL2RA, HSPA1B, CHST12, TNFRSF10C, LAMA3, HK1, PSMD14, DLK1, NCOR2, ARPC1A, CD207, CDC20, NSL1, EXOSC2, GDNF, HLA-A, MEF2C, TRIM28, ADAM10, B3GAT3, KIF9, B2M, ARSK, GORASP1, FBP1, ITGA1, MYC, IFNB1, NDST2, NCK1, MAPK1, RAP1B, NCAN, SLIT2, KIFC1, MGAM, NPPA, APAF1, NUP88, CBX5, KIF18A, C8B, HS6ST1, MAP2K1, CDK8, CX3CL1, LYVE1, MIB1, HBP1, ARRB1, LNPEP, SOS2, RAPGEF1, EGLN3, CDC6, GSK3B, DTX1, C4B, GNG12, PRF1, AHCTF1, SP1, ALDOB, B3GAT2, IL24, SEC61G, EGF, GOT1, IL1RN, GRB7, CENPA, ARPC5, TNFRSF4, PRKACB, GPI, TNFSF12, GATA4, HSP90AA1, GMNN, IFNA17, AK4, GNG3, ANGPT2, SPCS1, CTF1, EXT2, FGF4, IL4R, RPA3, EDN1, HEY1, CHST3, HPSE2, HBD, SMC3, AMY1C, VASP, SRP14, PFKFB4, CD28, CENPO, KIF11, PSMD9, CHST9, LIG1, HRAS, HS3ST6, ZWILCH, NOD1, INS, CHEK2, KIF2A, TLE3, GHRH, CXCL10, PCK1, EXT1, ADCY5, CAPZA1, TEK, SRGAP3, EGLN1, TAP1, DNA2, TNFRSF1A, PSMA5, SOD3, ARPC4, GYS1, ADCY7, GUSB, ITGB3BP, IRF2, SGO1, CCL1, SULT1B1, CCND2, NUP58, CCNA1, KIF3C, CCL24, IL15, FGF17, ANGPT4, MNAT1, SGO2, GFRA1, OAZ1, PF4V1, VCAN, PRKAR2A, IFNA5, GRB10, KLC1, KDM1A, SEC61A1, PSMC3, ITPK1, CCL23, GNAQ, LTB, CXCL13, SULT2B1, CXCL11, MCM6, B4GALT5, NUP188, B9D2, GCG, SI, DCC, IL12A, TYMS, KCNS3, DAPK2, IFNA10, E2F6, PC, HLA-DRA, VIPR2, FGF9, MYD88, KLC3, CAP1, NFKBIA, FLT1, TFDP1, GNG7, AGRN, HAS2, CCL11, HDAC4, HBEGF, GINS1, FLT3LG, IL17A, B4GALT3, B4GALT7, ENO3, CENPS, PFKFB3, TPO, CDK2, SLC2A2, TK2, SUMF2, MEF2D, WASF1, IMPDH1, PEDS1-UBE2V1, DTX2, GIPR, CDC25A, CXCL9, IL4, ACTN3, KCNB1, RFC2, NCF4, CD80, KIF15, B4GALT4, VEGFC, SMARCA2, NFKB1, IL10, CXCL6, SEC61B, GCK, NUP37, PIK3CG, TNFRSF10D, CXCL1, NGFR, IDUA, C5, SRPRB, RIPK2, SOD2, B3GNT2, HS3ST1, CES5A, ACTN2, ACTN4, HLA-DRB1, OSMR, RAD21, JAG2, ARSA, PTPN11, CCR10, HEXA, XCL2, PIK3R3, TAB1, B4GALT2, HLA-F, PCK2, NUP205, PRL, KLC2, IL22RA2, GATA6, POLE2, YY1, IFNL2, CCR5, CALM2, CDKN1B, JUNB, CCND1, ORC3, IFNK, ZWINT, CHST6, UNC5A, GNGT1, ACTR2, PPP2R1B, FGF1, EPHA4, CAMK1G, CABLES1, AKT3, NRG2, PSEN1, IL2RB, PAQR7, FN1, MALT1, CXCL3, CES4A, HLA-DQA2, IL5RA, SRC, GNAS, CDT1, ITGB1, IL7, ANGPT1, ARHGAP10, GXYLT2, ELOB, RPS6KA1, CCL7, INHBA, SRP54, PFKP, SLC25A10, ST3GAL6, AKT1, GDF5, PXN, CNTN1, CSGALNACT2, KIF2C, SPCS2, ADCY1, HSPA5, SLC9A1, CX3CR1, MCM7, IL1R2, GCKR, SNRPB, APH1A, HSPD1, C1R, MAP3K3, VEGFA, CYBA, PMF1, C1QC, IL20, POM121, CENPH, BATF3, SRP19, PSMD1, SIRT1, RRM1, ACVR1, HGF, CCL16, SCTR, PAFAH1B1, OAZ3, IL6R, IL22, ADCY4, TGFA, PPP2R5D, EGR2, CREM, CCNH, NUP50, MDH1, SKP2, TKT, MIB2, TNFSF15, BMPR1A, TAB2, CSF1, PIK3CA, CCL4, TPI1, MS4A2, JAK2, HLA-B, CHRNA1, KAT2A, TNFRSF13B, PKMYT1, HAS3, KNTC1, FGF5, CCL20, PSMD5, GNS, GPC2, FLT4, PPP2R1A, NEURL1, CDKN2B, XPO1, RAD51C, EPAS1, GNB4, IFNGR1, DSE, NOTCH2, BCAN, PSMD13, TGFBR2, C8A, CHPF, GATA5, CRKL, ROBO2, FOSL1, NUP35, GAPDHS, TLE2, VHL, TPR, ADCYAP1R1, CALM3, DOK2, SDC4, GP1BA, CHST11, SIN3A, RYBP, HLA-DMB, GNG4, MAD1L1, CAP2, MPL, FYN, IQGAP1, HNRNPD, STAG1, TNIP2, CDKN2C, CDKN2D, SPC25, DTX4, EP300, CCR1, PFAS, ATIC, PSMD3, SLC25A11, B4GALT1, INCENP, GLCE, EGFR, PRMT5, CASP9, GRB2, CCR8, PSMA4, TNFRSF13C, FOXO1, IL19, GH1, SPC24, MAP3K8, FOXO3, HPSE, PABPC1, B4GAT1, NRG1, TNFSF13, PRELP, TFDP2, SEC13, PSMF1, PSMC5, ELANE, CCL15, RANBP1, WEE1, PSMB1, ST3GAL1, PDLIM7, ACVRL1, B3GNT7, GNGT2, CCL3, MCM4, GHRHR, DOCK2, NUP107, ST3GAL3, CCNA2, HS6ST3, RFC3, CXCL2, PSMD8, ORC5, KAT2B, GBE1, AGL, MIS12, HBB, HDAC10, LAMA2, ABL1, HMG20B, DOCK1, FBP2, GNB3, C2, IFNA8, LIN52, DAPK1, IL12B, SLC2A4, TRIM21, IFNGR2, POLD3, EXOSC9, MAP2K2, B3GALT6, CXCL14, FLT3, C1QA, DHFR, IGF1, ACVR2B, KDR, PPP2CB, MCL1, SEM1, IL12RB1, HLA-DQA1, HK3, HS3ST4, TNFRSF8, EPX, IFNAR2, TNFRSF11A, IL2, RCC2, LTBR, GNG5, NFATC3, FGF10, TNFSF11, NRG3, RANGAP1, B4GALT6, HEYL, EXOSC6, SDC1, CCL13, RANBP2, NUP214, DAPK3, ITGA2, PSEN2, FES, SEC11C, LEPR, IFNAR1, IFNW1, C3, TGFB1, ELOC, NAGLU, PSMB7, CXCR2, XRCC6, ADCYAP1, GAD1, IL17B, POLD4, PSMD4, GNG11, SLC37A4, OAZ2, NCF2, SGSH, EPHB1, CGA, RBL1, CENPL, RRM2, PELI1, APH1B, PYGL, RBSN, OMD, PGM2, CXCR5, NFATC1, YWHAH, AKT2, CCL21, OGN, CENPT, PPP3R1, SULT1E1, RCOR1, NUMB, ROBO1, CNTF, CHST2, C7, C9, GALK1, SRP72, RFC4, ZFPM2, IFNA6, NUP153, BCAR1, MUSK, STAB2, FBXO5, CCL8, GART, CENPP, CDK5, PGAM2, ELF2, GRB14, IFNE, FLCN, PFKL, NDC80, IRF3, CDC25C, OSM, TSHR, CD4, PSMA8, ADCY6, AKAP1, TNFSF4, TNFRSF19, TAP2, FMOD, PTPRN2, ELSPBP1, EDAR, XRCC5, CUL2, CSF2RB, RPS6KB1, EHD1, SNRPD3, HSPA8, IL3, LAMA4, HLA-E, CTSG, PDGFA, PFKM, DOCK4, HS3ST2, DVL1, BUB1, POMP, IFNL3, AGTR1, SHANK3, SUMF1, UBE2N, PPP3CC, BCL10, CAPZA2, NUP155, ABL2, INHBC, CLCF1, HAND2, GYG1, TALDO1, EGR3, PIK3R5, HDAC5, SULT1C4, EVL, NCSTN, CXCL5, GLP2R, PSMB9, HDAC9, KIF2B, KIF3B, CENPM, NDEL1, PIN1, PAK4, HLA-DMA, TGFB3, ADSL, PIK3CB, SPCS3, PSMB10, IFNA13, KCNC2, JUN, IRAK3, MEF2A, EXOSC7, LTA, GNG8, EPOR, RAB5A, EIF4G1, AMY2B, AGT, NDST4, MMP2, MCM10, PFN1, PPP2R2A, BMPR1B, PPP1CC, PSMA1, SLC25A12, DOK4, PSMB4, KERA, SLC5A1, FOS, PRKCA, TNFRSF11B, EXOSC1, PSMD6, FGF6, EPO, SEC61A2, CENPQ, SDC2, KIF4B, IL23R, RBL2, BMP7, CDK7, IRAK4, G6PC1, BIRC5, GPC6, CCL2, PGD, PGLS, IL5, PPP2CA, RPE, PELI2, VEGFB, SLC2A5, ADCY2, PPP2R5B, CCL27, FCGR2A, CXCL12, MAFK, HLA-C, PFKFB2, MDH2, CCR3, SDC3, GLB1, TREH, RBBP8, IMMP2L, TG, NUF2, SH2B2, CCR2, COL1A2, FKBP1A, TAOK1, PRKAR1B, GMPS, TNFRSF9, GLP1R, IL17RA, POLD1, HLA-DOA, TSHB, CD44, CAMK1, SSB, ITPR2, PSMD12, PSMB8, ENAH, ZW10, HBG2, TLE1, UTRN, NQO1, PPBP, SKP1, NOTCH3, ATM, AMY1B, HYAL1, PYGM, SLC25A13, KLC4, PRKACA, GINS4, MAPK8, GP9, GXYLT1, IL11RA, NUP62, CDKN1A, PAK2, CCNC, C1S, MAPK14, ABCC5, DSN1, ARSB, MAP3K7, SRP68, KIF5B, FGF3, HS3ST3B1, CHUK, HIC1, NFATC4, PSMD7, GPC1, PSMA3, HAS1, RBPJ, MDM2, SEH1L, EGLN2, GAPDH, MFN1, SEC63, DLL1, CCNE1, IL18R1, TNFRSF18, AMH, ALDOC, PTPRN, SRPRA, CES3, PLCG1, UST, RELT, NUP133, TNFSF10, CCL18, HDAC7, PLAU, GNAI1, ARRB2, IMPDH2, FBXW11, BRCA1, NDST1, CABLES2, PSMB3, RHOA, ARSI, PTGS2, IGF1R, IL1RAP, PSMD2, DIS3, SLC2A1, CXCL8, IL1R1, GINS2, CALR, PRG2, GNB5, SUOX, KNL1, CASP7, FASLG, E2F7, PSMB6, MAML1, CSGALNACT1, CCR6, HDAC3, PRKCB, SEC11A, GNG10, INSR, TOLLIP, SKA1, IL12RB2, BMPR2, ARSJ, KIF20A, KRAS, SERPINE1, AMY1A, DOCK3, PGM1, ADCY8, FEN1, CD40, CCL28, BTRC, CENPC, PKLR, TRAF6, PPP3CB, PLD2, PSMC2, TRRAP, SQSTM1, FGF18, IL7R, NUP43, MAX, TBL1XR1, EXOSC5, MCM5, LUM, POU2F1, TP53, HES5, PPAT, FCER1G, CCR7, SRGAP1, HS2ST1, RAP1A, ARSG, PSMB5, AMY2A, G6PC3, FCER1A, GH2, SULT1A1, AURKB, CCND3, PLK1, TNFSF9, ENO1, MAP2K6, CCL14, GAB1, DOK1, CD70, CHRM1, CCR4, MAPK7
Column: 12885_2020_6842_MOESM2_ESM.xlsx-Data-Unnamed_8
Caption: prioritize genes with suggestive association p-values. We first examined the association with HCC in **1**  Additional file 2: Excel table of canonical pathways of MSigDB with p < 0.05 by gene-set based association tests

Genes (98): MCM7, RPS27A, MCM4, POLA2, PSMA3, PSMD3, CCNE1, UBA52, CCNE2, PSMC1, MCM8, PSMB6, TYMS, PSMB10, PSMA4, WEE1, CDKN1B, FBXO5, POLE2, PSMC3, MCM10, ORC3, PPP2CA, CCNA1, PSMB4, MCM6, RPA3, CDC45, CDC25A, RRM2, MCM5, PSMB8, PSMD9, PSMF1, PSMD13, CCNB1, MAX, PPP2CB, MNAT1, PSMD12, PSMC4, PSMB1, PSME2, PSMB7, CDKN1A, PPP2R1B, ORC1, CUL1, PSMA6, PSMD6, PSMA5, CDK2, PSME1, PRIM2, PSMA7, PPP2R1A, ORC4, PSMC6, PSMD5, PSMB3, ORC2, TFDP1, PSMB2, PSMD2, CDK1, PSMD8, DHFR, RPA1, PSMD1, PKMYT1, PSMC2, SKP2, PSMD14, PSMA1, PSMD4, MCM3, CDT1, PRIM1, ORC5, PCNA, PSMB9, PSMD11, RPA2, E2F1, POLE, CDK7, CCNH, CDC6, SKP1, PSMD7, MYC, PSMA2, PSMB5, CCNA2, PSMC5, TK2, CDC7, DBF4
Column: 12885_2020_6842_MOESM2_ESM.xlsx-Sheet1-RB1

Genes (39): KAT2A, CUL1, RBX1, EP300, MAML1, MYC, HEY1, TLE4, HIF1A, HDAC2, MAML2, TLE2, NCOR2, HDAC10, RPS27A, MAML3, HDAC9, CDK8, NCOR1, HDAC3, HDAC1, HES1, CCNC, RBPJ, TLE3, SKP1, SNW1, KAT2B, TLE1, HDAC11, HES5, FBXW7, UBA52, HDAC7, TBL1XR1, HEY2, CREBBP, HDAC5, HEYL
Column: 12885_2020_6842_MOESM2_ESM.xlsx-Sheet1-HDAC4

Genes (59): PSMA6, ORC5, PSMD8, ORC1, PSMB9, PSME2, E2F1, ORC2, PSMC4, PSMD3, PSMD11, PSMB10, E2F3, PSMC2, PSMB4, PSME4, GMNN, PSMD12, MCM8, PSMC6, PSMC3, PSMA4, PSMB8, PSMD13, CDC6, PSMD1, PSMB7, PSMD2, PSMC1, CDT1, PSMF1, PSMC5, PSMD14, ORC3, UBA52, PSMA3, RPS27A, PSMB6, MCM5, PSMA1, PSMA7, PSMA8, E2F2, MCM3, PSMD5, PSMB3, PSMD7, PSMA5, PSMD9, MCM6, ORC4, PSMB2, PSMB5, MCM4, PSMB1, PSME1, PSMA2, PSMD4, PSMD6
Column: 12885_2020_6842_MOESM2_ESM.xlsx-Sheet1-MCM7

Genes (72): PSMA7, PSMD13, DBF4, MCM4, PSMB3, PSMB8, MCM10, PSMA3, ORC1, PSMC6, POLE, E2F1, PSMD1, PRIM1, PSMC2, PSMA2, CDC7, PSMA5, PSMF1, PSMD4, RPA3, POLA2, RPA2, UBA52, PSMB5, PSMD7, PSMD14, PSMD6, PRIM2, GMNN, PSMD2, MCM8, PSME4, PSMD5, PSMB2, PSMB10, MCM5, PSME1, PSME2, ORC2, MCM6, PSMB9, CDC45, RPS27A, PSMB7, PSMA1, E2F3, RPA1, PSMA8, CDK2, PSMA6, PSMD12, PSMC5, PSMD11, PSMD3, ORC4, E2F2, MCM3, ORC3, PSMC4, POLE2, PSMD9, ORC5, CDT1, PSMB6, PSMB4, PSMB1, PSMA4, CDC6, PSMD8, PSMC1, PSMC3
Column: 12885_2020_6842_MOESM2_ESM.xlsx-Sheet1-MCM7_1

Paper: PMC7216662
